Gene lists read by software from the paper's tables and supplementary files (Rummagene). Names were converted to human gene symbols, whatever the organism studied; row order is not kept.

Genes (89): STAT3 SRC WASF2 PRKCA CAV1 PTEN PFN1 VCL FGF2 WASF1 LIMK1 TIMP2 CAPN2 MAPK1 EGF MYH10 BAIAP2 ENAH B2M ROCK1 ILK AKT1 SVIL ARF6 RDX ARHGEF7 WIPF1 VASP EGFR GAPDH IGF1R ACTB ACTR3 RASA1 MYLK PAK4 DPP4 RND3 CAPN1 MSN DIAPH1 IGF1 PLD1 MYH9 PIK3CA RAC2 MYL9 ITGB3 CDC42 EZR CTTN MMP14 RHOC ARHGDIA CFL1 RAC1 RHO ACTN4 TGFB1 HGF PTK2 RPLP0 FAP VEGFA PTK2B PLAUR VIM RHOA CRK PTPN1 MMP2 ACTN3 PAK1 SH3PXD2A ACTR2 MET CSF1 ITGA4 PLCG1 ITGB1 WASL TLN1 MMP9 PXN HPRT1 BCAR1 ACTN1 ITGB2 RHOB
Column: Data_Sheet_2.xlsx-Gene_Table-Unnamed_3; Data_Sheet_2.xlsx-Average_Ct-Symbol; Data_Sheet_2.xlsx-Average_Delta_Ct-Symbol; Data_Sheet_2.xlsx-2_-Avg_Delta_Ct-Symbol; Data_Sheet_2.xlsx-Fold_Regulation-Symbol
Caption: expression following treatment with decidualized hESF CM (16 h) using a cell motility array (**Supplementary Table 4**)  Click here for additional data file

Genes (22): FLT1 STAT3 ARF6 HOXA10 PLCG1 BMP7 BCAR1 VEGFA LIFR IL18 PGF BMP2 INHBA ENG PRL IL11 ITGB1 MET IGFBP1 IL6 IL10 LIF
Column: Table_1.docx-0-Gene_of_interest
Caption: run and each sample assayed in triplicate technical replicates. Primer sequences are shown in **Supplementary Table 1**  Click here for additional data file

Paper: PMC8063028
